Gene lists read by software from the paper's tables and supplementary files (Rummagene). Names were converted to human gene symbols, whatever the organism studied; row order is not kept.

Genes (8): AJUBA, ARID2, CASP8, CDKN2A, FAT1, NOTCH1, NOTCH2, TP53
Column: 41467_2025_65687_MOESM11_ESM.xlsx-Figure4C-Figure_4C

Genes (90): A2M, ACTA2, ADIRF, APOD, APOE, APP, AQP1, AQP5, ATN1, ATP1A1, ATP1B1, BGN, CALD1, CCDC80, CCN1, CCND1, CFD, CIRBP, CLU, CNN3, COL14A1, COL4A2, CSRP1, CXCL12, DCD, DDR1, DGAT2, DHCR24, ECHDC1, EGR1, ELN, FADS2, FASN, FN1, FOS, FSTL1, GAL, GAS6, GPX4, GSN, ID4, IER2, IGFBP4, IGFBP5, IGFBP7, ITPR2, KCTD12, KRT15, KRT19, KRT7, KRT77, KRT79, MFAP4, MGP, MUCL1, MXRA8, MYL9, NDRG2, NFIB, NFIX, NR4A1, PCMTD1, PDCD4, PEBP1, PECAM1, PI16, PLA2R1, PLPP3, PTPRF, PYGB, RHOB, SAT1, SCD, SCGB2A2, SFRP1, SLC12A2, SLIT3, SOX4, SOX9, STAC2, TAGLN, TFCP2L1, THRSP, TIMP3, TOB1, TPM1, TPM2, TRPS1, TXNIP, VCAN
Column: 41467_2025_65687_MOESM11_ESM.xlsx-FigureS13B-Figure_S13B

Genes (102): A2M, ACTA2, ADIRF, APOD, APOE, APP, AQP1, AQP5, ATN1, ATP1A1, ATP1B1, BGN, CALD1, CCDC80, CCN1, CCND1, CFD, CIRBP, CLU, CNN3, COL14A1, COL4A2, CSRP1, CXCL12, DCD, DDR1, DGAT2, DHCR24, ECHDC1, EGR1, ELN, FADS2, FASN, FN1, FOS, FSTL1, GAL, GAS6, GPX4, GSN, ID4, IER2, IGFBP4, IGFBP5, IGFBP7, ITPR2, KCTD12, KRT15, KRT19, KRT7, KRT77, KRT79, MFAP4, MGP, MT-ATP6, MT-CO2, MT-CO3, MT-CYB, MT-ND1, MT-ND2, MT-ND3, MT-ND4, MT-ND4L, MT-ND5, MT-ND6, MUCL1, MXRA8, MYL9, NDRG2, NFIB, NFIX, NR4A1, PCMTD1, PDCD4, PEBP1, PECAM1, PI16, PLA2R1, PLPP3, PTPRF, PYGB, RHOB, SAT1, SCD, SCGB2A2, SFRP1, SLC12A2, SLIT3, SOD2, SOX4, SOX9, STAC2, TAGLN, TFCP2L1, THRSP, TIMP3, TOB1, TPM1, TPM2, TRPS1, TXNIP, VCAN
Column: 41467_2025_65687_MOESM11_ESM.xlsx-FigureS13B-Unnamed_1

Genes (128): ABCA12, ABLIM1, ALDH3B2, ALOX12B, AQP3, ARG1, AZGP1, BLMH, BNIP3L, C19orf33, C5orf46, CALML3, CALML5, CASP14, CDSN, CLCA2, CLTB, CNFN, COL17A1, CRABP2, CRCT1, CST6, CSTA, CTNNBIP1, DBI, DEGS1, DMKN, DSC1, DSC2, DSC3, DSG1, DSP, EVPL, FABP5, FAM162A, FLG, FLG2, FXYD3, GGH, GJA1, GJB2, GJB6, GLTP, GSDMA, GSTP1, HAL, HOPX, HRNR, HSPB1, IDE, IFFO2, IFI27, IL36RN, IMPA2, IVL, JUP, KLF4, KLF5, KLK5, KLK7, KLK8, KPLCE, KPRP, KRT1, KRT10, KRT14, KRT16, KRT17, KRT2, KRT23, KRT5, KRT6A, KRT6B, KRT6C, KRT78, KRT80, KRT9, KRTDAP, LAD1, LCE1A, LCE1C, LCE2A, LCE2C, LCE3D, LCE3E, LCE6A, LGALSL, LORICRIN, LY6D, LYPD3, NCCRP1, PERP, PI3, PKP1, PKP3, PPL, RORA, S100A14, S100A16, S100A2, S100A8, S100A9, SBSN, SDC1, SEPTIN5, SERPINB12, SERPINB3, SERPINB5, SFN, SH3RF2, SLC2A1, SLPI, SLURP1, SLURP2, SPINK5, SPRR1B, SPRR2D, SPRR2E, SPRR2G, SULT2B1, TACSTD2, TMEM45A, TMEM79, TP63, TRIM29, TUBA4A, WFDC12, YWHAZ
Column: 41467_2025_65687_MOESM11_ESM.xlsx-FigureS13B-Unnamed_6

Genes (128): ABCA12, ABLIM1, ALDH3B2, ALOX12B, AQP3, ARG1, ASPRV1, AZGP1, BLMH, BNIP3L, C19orf33, C5orf46, CALML3, CALML5, CASP14, CDSN, CLCA2, CLTB, CNFN, COL17A1, CRABP2, CRCT1, CST6, CSTA, CTNNBIP1, DBI, DEGS1, DMKN, DSC1, DSC2, DSC3, DSG1, DSP, EVPL, FABP5, FAM162A, FLG, FLG2, FXYD3, GGH, GJA1, GJB2, GJB6, GLTP, GSDMA, GSTP1, HAL, HOPX, HRNR, HSPB1, IDE, IFFO2, IFI27, IL36RN, IMPA2, IVL, JUP, KLF4, KLF5, KLK5, KLK7, KLK8, KPLCE, KPRP, KRT1, KRT10, KRT14, KRT16, KRT17, KRT2, KRT23, KRT5, KRT6A, KRT6B, KRT6C, KRT78, KRT80, KRT9, KRTDAP, LAD1, LCE1A, LCE1C, LCE2A, LCE2C, LCE3D, LCE3E, LCE6A, LGALSL, LY6D, LYPD3, NCCRP1, PERP, PI3, PKP1, PKP3, PPL, RORA, S100A14, S100A16, S100A2, S100A8, S100A9, SBSN, SDC1, SEPTIN5, SERPINB12, SERPINB3, SERPINB5, SFN, SH3RF2, SLC2A1, SLPI, SLURP1, SLURP2, SPINK5, SPRR1B, SPRR2D, SPRR2E, SPRR2G, SULT2B1, TACSTD2, TMEM45A, TMEM79, TP63, TRIM29, TUBA4A, WFDC12, YWHAZ
Column: 41467_2025_65687_MOESM11_ESM.xlsx-FigureS13B-Unnamed_7

Genes (121): A2M, ACTA2, ADIRF, AEBP1, AHR, APOD, AQP1, BGN, BRI3, C1R, C1S, CALD1, CCDC80, CCN1, CD74, CD99, CFD, CIITA, CLU, CNN3, COL14A1, COL18A1, COL1A1, COL1A2, COL3A1, COL4A1, COL4A2, COL5A1, COL6A1, COL6A2, COL6A3, COMP, CRIP1, CRTAP, CSRP1, CST3, CTHRC1, CTSK, CTSZ, CXCL12, CXCL14, CYB5R3, CYBA, DCN, EGR1, EHD2, EID1, ELN, EPAS1, FBLN1, FBLN2, FBN1, FCGRT, FN1, FSTL1, FTH1, FTL, FXYD5, GAS6, GSN, HBA2, HTRA1, ID3, IGFBP4, IGFBP5, IGFBP7, KCTD12, KRT19, LASP1, LGALS1, LRP1, LUM, MFAP4, MGP, MMP14, MMP2, MRC2, MXRA8, MYL9, NFIB, NFIX, NR4A1, PAM, PCOLCE, PDGFRB, PECAM1, PI16, PLPP3, PLXND1, PRRX1, PSAP, PTGDS, RHOB, RNASE1, S100A4, S100A6, SCGB2A2, SELENOP, SERPING1, SFRP1, SFRP2, SLIT3, SOD3, SOX4, SPARC, SPI1, SQSTM1, STOM, TAGLN, TGFBR2, THBS2, THY1, TIMP2, TIMP3, TMSB4X, TNXB, TPM1, TPM2, TXNIP, VCAN, VIM
Column: 41467_2025_65687_MOESM11_ESM.xlsx-FigureS13B-Unnamed_12

Genes (124): A2M, ACTA2, ADIRF, AEBP1, AHR, APOD, AQP1, BGN, BRI3, C1R, C1S, CALD1, CCDC80, CCN1, CD74, CD99, CFD, CIITA, CLU, CNN3, COL14A1, COL18A1, COL1A1, COL1A2, COL3A1, COL4A1, COL4A2, COL5A1, COL6A1, COL6A2, COL6A3, COMP, CRIP1, CRTAP, CSRP1, CST3, CTHRC1, CTSK, CTSZ, CXCL12, CXCL14, CYB5R3, CYBA, DCN, EGR1, EHD2, EID1, ELN, EPAS1, FBLN1, FBLN2, FBN1, FCGRT, FN1, FSTL1, FTH1, FTL, FXYD5, GAS6, GSN, HBA2, HTRA1, ID3, IGFBP4, IGFBP5, IGFBP7, KCTD12, KRT19, LASP1, LGALS1, LRP1, LUM, MFAP4, MGP, MMP14, MMP2, MRC2, MT-ND5, MXRA8, MYL9, NBL1, NFIB, NFIX, NR4A1, PAM, PCOLCE, PDGFRB, PECAM1, PI16, PLPP3, PLXND1, PRRX1, PSAP, PTGDS, RHOB, RNASE1, S100A4, S100A6, SCGB2A2, SELENOP, SERPING1, SFRP1, SFRP2, SLIT3, SOD2, SOD3, SOX4, SPARC, SPI1, SQSTM1, STOM, TAGLN, TGFBR2, THBS2, THY1, TIMP2, TIMP3, TMSB4X, TNXB, TPM1, TPM2, TXNIP, VCAN, VIM
Column: 41467_2025_65687_MOESM11_ESM.xlsx-FigureS13B-Unnamed_13

Genes (95): A2M, AEBP1, AHR, AKNA, APOE, ARHGDIB, B2M, BGN, C1R, C1S, CALD1, CCN1, CD74, CD99, CIITA, CLU, COL14A1, COL18A1, COL1A1, COL1A2, COL3A1, COL4A1, COL4A2, COL5A1, COL6A1, COL6A2, COL6A3, COMP, CORO1A, CRIP1, CRTAP, CST3, CTHRC1, CTSK, CTSZ, CXCL12, CYBA, DCN, EID1, ETS1, FBLN2, FBN1, FCGRT, FN1, FNBP1, FSTL1, FTH1, FTL, FXYD5, HTRA1, IGFBP7, IKZF1, IL32, IRF8, KCTD12, LASP1, LCP1, LENG8, LGALS1, LSP1, LTB, LUM, LYZ, MBNL1, MFAP4, MMP2, MXRA8, PAM, PCOLCE, PDGFRB, PECAM1, PLPP3, PLXND1, PNRC1, PRRX1, PTGDS, RNASE1, S100A4, S100A6, SELENOP, SERPING1, SFRP2, SOD3, SPARC, SPI1, TAPBP, TGFBR2, THY1, TIMP2, TMSB10, TMSB4X, TNC, TXNIP, VCAN, VIM
Column: 41467_2025_65687_MOESM11_ESM.xlsx-FigureS13B-Unnamed_18

Genes (97): A2M, AEBP1, AHR, AKNA, APOE, ARHGDIB, B2M, BGN, C1R, C1S, CALD1, CCN1, CD74, CD99, CIITA, CLU, COL14A1, COL18A1, COL1A1, COL1A2, COL3A1, COL4A1, COL4A2, COL5A1, COL6A1, COL6A2, COL6A3, COMP, CORO1A, CRIP1, CRTAP, CST3, CTHRC1, CTSK, CTSZ, CXCL12, CYBA, DCN, EID1, ETS1, FBLN2, FBN1, FCGRT, FN1, FNBP1, FSTL1, FTH1, FTL, FXYD5, HTRA1, IGFBP7, IKZF1, IL32, IRF8, KCTD12, LASP1, LCP1, LENG8, LGALS1, LSP1, LTB, LUM, LYZ, MBNL1, MFAP4, MMP2, MXRA8, NCOR2, PAM, PCOLCE, PDGFRB, PECAM1, PLPP3, PLXND1, PNRC1, PRRX1, PTGDS, RNASE1, S100A4, S100A6, SELENOP, SERPING1, SFRP2, SOD2, SOD3, SPARC, SPI1, TAPBP, TGFBR2, THY1, TIMP2, TMSB10, TMSB4X, TNC, TXNIP, VCAN, VIM
Column: 41467_2025_65687_MOESM11_ESM.xlsx-FigureS13B-Unnamed_19

Genes (316): ACTN1, ADIRF, ADM, AGRN, AJUBA, AKIRIN2, ALG3, ALOX15B, AMOTL2, ANAPC13, ANXA1, AP2M1, APOL1, APOL2, APOL6, ARHGDIB, ARL4C, ARPC1B, ASS1, ATG3, ATP1A1, ATP1B1, ATP1B3, ATP6V1G1, BAIAP2, BANF1, BCL2L13, BNC1, BSG, BZW1, C1QBP, CALM2, CAPN2, CARD10, CAV1, CAV2, CAVIN1, CBX3, CCDC14, CCDC50, CCL5, CCNB1, CD24, CD276, CD47, CDC25B, CDC42EP1, CDH13, CDH3, CDKN2A, CDV3, CHST2, CIB1, CKB, CLMB, CLSTN1, COBLL1, COL17A1, COL27A1, COL4A1, COL4A2, COPG1, COPZ2, CORO1C, COTL1, CRIP1, CSTB, CTNNAL1, DAB2IP, DDX39A, DEK, DENND2B, DHX36, DIPK2A, DNAJB11, DOCK5, DRAP1, DSC2, DSE, DSG3, DTX3L, ECT2, EFHD2, EFNB1, EHD2, EIF2A, ENO1, EPAS1, EPB41L4B, FARSB, FBXO46, FERMT1, FGFBP1, FHL2, FLNA, FMNL2, FNDC3B, FOSL1, FOXE1, FOXQ1, FSCN1, FXYD5, FYTTD1, GDA, GFM1, GLE1, GLRX3, GMPS, GNAQ, GOLGA7B, GOLIM4, GPSM2, GSK3B, H1-1, HDGF, HELLS, HES1, HOMER3, HSPA8, HSPD1, HSPE1, HSPH1, IDH3A, IER3, IFI16, IFI30, IFITM3, IFNGR2, IFT57, IGFBP2, IGFBP3, IGFBP6, IGFL1, IL32, ISG15, ITGA3, ITGA6, ITGB1, ITGB4, ITPR3, JAG2, KIF13A, KLK10, KRT14, KRT17, KRT6A, KRT75, LAMA3, LAMB3, LAMC2, LCN2, LCP1, LIMA1, LMNB2, LRRC8A, LSP1, LYAR, MAEA, MALL, MAP3K20, MBNL1, MCM2, MCM4, MCM5, MCM7, MCTP1, MDFI, MED15, MKI67, MSN, MT2A, MYH9, MYO1B, NCAPH2, NCBP2, NCS1, NDRG1, NDUFB5, NEFM, NET1, NFKBIZ, NHERF1, NIBAN2, NRAS, NRG1, OAS2, OCIAD2, ODC1, OPA1, P2RY1, P3H2, PACS1, PARP14, PCDH7, PDCD10, PDLIM1, PDLIM4, PES1, PFDN2, PHLDA1, PHLDB2, PI3, PITPNB, PITX1, PKM, PLAU, PLEC, PML, POLE3, POLR2H, PPP1R18, PRMT1, PRNP, PRR9, PRSS23, PSMB10, PTHLH, PTPN1, PXN, PYGL, RAC2, RAP2B, RAPGEF1, RELL1, RHCG, RHOC, RNF7, RPN1, RUVBL1, S100A10, S100A2, S100A3, S100A6, S100A8, S100A9, SAMD9, SCO2, SDC4, SEC61A1, SEC62, SELENOT, SERP1, SERPINB1, SESN3, SET, SH3BP1, SIAH2, SLBP, SLC16A1, SLC1A5, SLC20A2, SLC6A14, SLC6A8, SLC7A1, SLC7A5, SLC7A8, SLPI, SMAD3, SMC4, SNAI2, SOX15, SPATS2L, SPINK6, SPRR2A, SPRR2B, SPRR2D, SPRR2E, SPRR2G, SPRR4, SPRR5, SQOR, SRPK2, SRPRB, STAT1, STEAP4, STON2, SYK, TAGLN2, TAP1, TAP2, TBL1XR1, TBX1, TES, TFG, TFRC, TGFBR1, TGIF1, THOC7, TK1, TM4SF1, TMEM184B, TMSB10, TMSB4X, TNC, TNFRSF12A, TNFRSF21, TOP2A, TP63, TPM4, TRIM47, TXNDC17, TYMP, U2SURP, UMPS, UPP1, VASP, VSNL1, WARS1, WDR1, WDR53, WNT10A, XRCC6, YBX1, YWHAQ, ZC3H12A, ZYX
Column: 41467_2025_65687_MOESM11_ESM.xlsx-FigureS13C-Figure_S13C

Genes (317): ACTN1, ADIRF, ADM, AGRN, AJUBA, AKIRIN2, ALG3, ALOX15B, AMOTL2, ANAPC13, ANXA1, AP2M1, APOL1, APOL2, APOL6, ARHGDIB, ARL4C, ARPC1B, ASS1, ATG3, ATP1A1, ATP1B1, ATP1B3, ATP6V1G1, BAIAP2, BANF1, BCL2L13, BNC1, BSG, BZW1, C1QBP, CALM2, CAPN2, CARD10, CAV1, CAV2, CAVIN1, CBX3, CCDC14, CCDC50, CCL5, CCNB1, CD24, CD276, CD47, CDC25B, CDC42EP1, CDH13, CDH3, CDKN2A, CDV3, CHST2, CIB1, CKB, CLMB, CLSTN1, COBLL1, COL17A1, COL27A1, COL4A1, COL4A2, COPG1, COPZ2, CORO1C, COTL1, CRIP1, CSTB, CTNNAL1, DAB2IP, DDX39A, DEK, DENND2B, DHX36, DIPK2A, DNAJB11, DOCK5, DRAP1, DSC2, DSE, DSG3, DTX3L, ECT2, EFHD2, EFNB1, EHD2, EIF2A, ENO1, EPAS1, EPB41L4B, FARSB, FBXO46, FERMT1, FGFBP1, FHL2, FLNA, FMNL2, FNDC3B, FOSL1, FOXE1, FOXQ1, FSCN1, FXYD5, FYTTD1, GDA, GFM1, GLE1, GLRX3, GMPS, GNAQ, GOLGA7B, GOLIM4, GPSM2, GSK3B, H1-1, HDGF, HELLS, HES1, HOMER3, HSPA8, HSPD1, HSPE1, HSPH1, IDH3A, IER3, IFI16, IFI30, IFITM3, IFNGR2, IFT57, IGFBP2, IGFBP3, IGFBP6, IGFL1, IL32, ISG15, ITGA3, ITGA6, ITGB1, ITGB4, ITPR3, JAG2, KIF13A, KLK10, KRT14, KRT17, KRT6A, KRT75, LAMA3, LAMB3, LAMC2, LCN2, LCP1, LIMA1, LMNB2, LRRC8A, LSP1, LYAR, MAEA, MALL, MAP3K20, MBNL1, MCM2, MCM4, MCM5, MCM7, MCTP1, MDFI, MED15, MKI67, MSN, MT2A, MYH9, MYO1B, NCAPH2, NCBP2, NCS1, NDRG1, NDUFB5, NEFM, NET1, NFKBIZ, NHERF1, NIBAN2, NRAS, NRG1, OAS2, OCIAD2, ODC1, OPA1, P2RY1, P3H2, PACS1, PARP14, PCDH7, PDCD10, PDLIM1, PDLIM4, PES1, PFDN2, PHLDA1, PHLDB2, PI3, PITPNB, PITX1, PKM, PLAU, PLEC, PML, POLE3, POLR2H, PPP1R18, PRMT1, PRNP, PRR9, PRSS23, PSMB10, PTHLH, PTPN1, PXN, PYGL, RAC2, RAP2B, RAPGEF1, RELL1, RHCG, RHOC, RNF7, RPN1, RUVBL1, S100A10, S100A2, S100A3, S100A6, S100A8, S100A9, SAMD9, SCO2, SDC4, SEC61A1, SEC62, SELENOT, SERP1, SERPINB1, SESN3, SET, SH3BP1, SIAH2, SLBP, SLC16A1, SLC1A5, SLC20A2, SLC6A14, SLC6A8, SLC7A1, SLC7A5, SLC7A8, SLPI, SMAD3, SMC4, SNAI2, SOD2, SOX15, SPATS2L, SPINK6, SPRR2A, SPRR2B, SPRR2D, SPRR2E, SPRR2G, SPRR4, SPRR5, SQOR, SRPK2, SRPRB, STAT1, STEAP4, STON2, SYK, TAGLN2, TAP1, TAP2, TBL1XR1, TBX1, TES, TFG, TFRC, TGFBR1, TGIF1, THOC7, TK1, TM4SF1, TMEM184B, TMSB10, TMSB4X, TNC, TNFRSF12A, TNFRSF21, TOP2A, TP63, TPM4, TRIM47, TXNDC17, TYMP, U2SURP, UMPS, UPP1, VASP, VSNL1, WARS1, WDR1, WDR53, WNT10A, XRCC6, YBX1, YWHAQ, ZC3H12A, ZYX
Column: 41467_2025_65687_MOESM11_ESM.xlsx-FigureS13C-Unnamed_1

Genes (188): AADACL2, ABHD5, ACER1, ACP3, ACSL1, ALDH2, ALDH3A2, ALS2CL, APOE, APPL1, AQP3, AQP5, ARG1, ARHGAP29, ARL5A, AZGP1, BCL11A, BLMH, BNIPL, C5orf46, CALCOCO1, CALML5, CASP14, CAT, CD36, CDC42BPG, CELSR2, CENPT, CERS4, CITED2, CLCN3, CLEC2B, CNN3, CSNK2A2, CST6, CTSA, CTSH, CYB5A, CYP4F22, DBI, DCT, DDAH2, DEFB1, DEGS1, DEGS2, DGAT2, DHCR24, DHCR7, DMKN, DOK4, DSC1, ECM1, EFNA3, EGR3, ELMOD1, ELOVL4, ELOVL7, EMP2, EPHB6, ERBB2, ERBB3, FASN, FBXO27, FBXW7, FHIP1A, FLG, FLG2, FOS, GAN, GAS7, GATA3, GATM, GDE1, GGCT, GGH, GGT6, GJA1, GLRX, GP1BB, GPX3, GSTA4, HAL, HDAC5, HMGCR, HOOK1, HOPX, HPGD, HRNR, HSPA1B, ID4, IDE, IGFL3, IGSF8, IL36RN, IP6K2, JMY, KIFC2, KLK7, KLK8, KPLCE, KPRP, KRT1, KRT10, KRT15, KRT2, KRT23, KRT77, KRT78, KRT9, KRTDAP, LCE1A, LCE1B, LCE1C, LCE2A, LCE2B, LCE2C, LCE6A, LGALS3, LGALS7, LORICRIN, LY6G6C, MAB21L4, MAP1LC3A, MRC2, MVK, MYCBP2, MYH14, NBEAL2, NCCRP1, NDRG4, NFIX, NISCH, NLRP10, NMU, NUPR1, PADI1, PATJ, PDCD4, PGRMC2, PHGDH, PLA2G4F, PLBD1, POU3F1, PROM2, PSAPL1, PTGDS, PTGER3, PTK6, PTPN13, PTPRF, PYDC1, RDH12, RHOV, RMND5A, RNF227, RORA, SCD, SCNN1A, SDR16C5, SELENOP, SEMA3F, SEPTIN5, SEPTIN8, SERPINA12, SLC15A1, SLC30A1, SLC37A2, SLURP1, SLURP2, SNX21, SORT1, SPSB3, SPTBN2, SPTLC3, SPTSSB, SQLE, SRPK1, THEM5, TM7SF2, TMEM86A, TTC22, TTC39B, VAT1, VAV3, WBP1L, WFDC12, XKRX, ZBTB7C
Column: 41467_2025_65687_MOESM11_ESM.xlsx-FigureS13C-Unnamed_6

Genes (188): AADACL2, ABHD5, ACER1, ACP3, ACSL1, ALDH2, ALDH3A2, ALS2CL, APOE, APPL1, AQP3, AQP5, ARG1, ARHGAP29, ARL5A, ASPRV1, AZGP1, BCL11A, BLMH, BNIPL, C5orf46, CALCOCO1, CALML5, CASP14, CAT, CD36, CDC42BPG, CELSR2, CENPT, CERS4, CITED2, CLCN3, CLEC2B, CNN3, CSNK2A2, CST6, CTSA, CTSH, CYB5A, CYP4F22, DBI, DCT, DDAH2, DEFB1, DEGS1, DEGS2, DGAT2, DHCR24, DHCR7, DMKN, DOK4, DSC1, ECM1, EFNA3, EGR3, ELMOD1, ELOVL4, ELOVL7, EMP2, EPHB6, ERBB2, ERBB3, FASN, FBXO27, FBXW7, FHIP1A, FLG, FLG2, FOS, GAN, GAS7, GATA3, GATM, GDE1, GGCT, GGH, GGT6, GJA1, GLRX, GP1BB, GPX3, GSTA4, HAL, HDAC5, HMGCR, HOOK1, HOPX, HPGD, HRNR, HSPA1B, ID4, IDE, IGFL3, IGSF8, IL36RN, IP6K2, JMY, KIFC2, KLK7, KLK8, KPLCE, KPRP, KRT1, KRT10, KRT15, KRT2, KRT23, KRT77, KRT78, KRT9, KRTDAP, LCE1A, LCE1B, LCE1C, LCE2A, LCE2B, LCE2C, LCE6A, LGALS3, LGALS7, LY6G6C, MAB21L4, MAP1LC3A, MRC2, MVK, MYCBP2, MYH14, NBEAL2, NCCRP1, NDRG4, NFIX, NISCH, NLRP10, NMU, NUPR1, PADI1, PATJ, PDCD4, PGRMC2, PHGDH, PLA2G4F, PLBD1, POU3F1, PROM2, PSAPL1, PTGDS, PTGER3, PTK6, PTPN13, PTPRF, PYDC1, RDH12, RHOV, RMND5A, RNF227, RORA, SCD, SCNN1A, SDR16C5, SELENOP, SEMA3F, SEPTIN5, SEPTIN8, SERPINA12, SLC15A1, SLC30A1, SLC37A2, SLURP1, SLURP2, SNX21, SORT1, SPSB3, SPTBN2, SPTLC3, SPTSSB, SQLE, SRPK1, THEM5, TM7SF2, TMEM86A, TTC22, TTC39B, VAT1, VAV3, WBP1L, WFDC12, XKRX, ZBTB7C
Column: 41467_2025_65687_MOESM11_ESM.xlsx-FigureS13C-Unnamed_7

Genes (298): ABRACL, ACO2, ACTN1, ADIRF, ADM, AGRN, AJUBA, AKT1, ALG3, ANAPC13, ANO1, ANXA1, AP2M1, APOL1, APOL2, ARHGDIB, ARL4C, ARPC1B, ASS1, ATG3, ATP1A1, ATP1B3, BAIAP2, BANF1, BAZ1B, BCL2L13, BLCAP, BNC1, BSG, C1QBP, CAPN2, CARD10, CAV1, CAV2, CAVIN1, CBX3, CCDC14, CCDC50, CCL5, CCNB1, CD151, CD276, CD47, CDC42EP1, CDH13, CDH3, CDKN2A, CELSR1, CKB, CLMB, CLSTN1, CNOT9, COBLL1, COL17A1, COL27A1, COL4A1, COL4A2, COMT, COPG1, COPZ2, COTL1, CRIP1, CRKL, CTNNAL1, CTSZ, DAB2IP, DDX21, DDX39A, DEK, DENND2B, DHX36, DKC1, DNAJB11, DOCK5, DRAP1, DSC2, DSG3, DST, DTX3L, EBNA1BP2, ECT2, EFHD2, EFNB1, EHD2, EIF2A, ENO1, EPAS1, EPB41L4B, ERF, FARSB, FGFBP1, FHL2, FLNA, FMNL2, FNDC3B, FOSL1, FSCN1, FTH1, FXYD5, GADD45GIP1, GFM1, GMPS, GOLGA7B, GOLIM4, GOT2, GPSM2, GRINA, GSK3B, H1-1, H1-2, HACD2, HDGF, HELLS, HES1, HOMER3, HSP90AB1, HSPA8, HSPD1, HSPE1, HSPH1, IDH3A, IER3, IFI16, IFI30, IFITM3, IFNGR2, IGFBP2, IGFBP3, IGFBP6, ISG15, ITGA3, ITGA6, ITGAV, ITGB1, ITGB4, JAG2, KIF13A, KRT5, KRT75, LAMA3, LAMB3, LAMC2, LASP1, LIMA1, LMNB2, LRPPRC, LRRC8A, LSM4, LSP1, LYAR, MAEA, MAT2B, MBNL1, MCM2, MCM4, MCM5, MCM7, MCTP1, MDFI, MKI67, MSN, MT2A, MTIF2, MYH9, MYO1B, NABP2, NCBP2, NCS1, NDE1, NDUFAF8, NDUFB5, NEFM, NET1, NFKBIZ, NHERF1, NOP58, NRG1, NUCLEOLIN, NUP188, OCIAD2, ODC1, OPA1, P3H2, PARP14, PCDH7, PDCD10, PDHA1, PDLIM1, PDLIM4, PES1, PFDN2, PFN1, PHLDA1, PHLDB2, PITPNB, PITX1, PKM, PLAU, PLEC, PML, POLE3, POLR2H, PPP1R18, PRKDC, PRMT1, PRNP, PRSS23, PSMB10, PSMB8, PTGFRN, PTPN1, PTPRK, PXN, PYGL, RAP2B, RAPGEF1, RELL1, RHOC, RNF7, RUVBL1, S100A10, S100A2, S100A6, SCO2, SDC4, SEC61A1, SEC62, SELENOT, SEPTIN9, SERP1, SERPINB1, SESN3, SET, SFRP1, SLBP, SLC16A1, SLC1A5, SLC3A2, SLC6A8, SLC7A1, SLC7A5, SLC7A8, SMAD3, SMARCB1, SMC4, SNAI2, SNRNP40, SNRPC, SOX15, SP100, SPATS2L, SPINK6, SQOR, SRM, SRPRB, STON2, SULF2, SUMO3, SYK, TAGLN2, TAP1, TAP2, TAX1BP3, TBL1XR1, TBX1, TFG, TFRC, TGFBR1, TGIF1, THOC7, TIMMDC1, TM4SF1, TMEM184B, TMEM33, TMSB10, TMSB4X, TNC, TNFRSF12A, TNFRSF21, TNS4, TOP2A, TP63, TRA2B, TRIP6, TXNDC17, TYMP, U2SURP, UMPS, VASP, VSNL1, WARS1, WNT10A, XRCC6, YBX1, YES1, YWHAQ, ZC3H12A, ZYX
Column: 41467_2025_65687_MOESM11_ESM.xlsx-FigureS13D-Figure_S13D

Genes (299): ABRACL, ACO2, ACTN1, ADIRF, ADM, AGRN, AJUBA, AKT1, ALG3, ANAPC13, ANO1, ANXA1, AP2M1, APOL1, APOL2, ARHGDIB, ARL4C, ARPC1B, ASS1, ATG3, ATP1A1, ATP1B3, BAIAP2, BANF1, BAZ1B, BCL2L13, BLCAP, BNC1, BSG, C1QBP, CAPN2, CARD10, CAV1, CAV2, CAVIN1, CBX3, CCDC14, CCDC50, CCL5, CCNB1, CD151, CD276, CD47, CDC42EP1, CDH13, CDH3, CDKN2A, CELSR1, CKB, CLMB, CLSTN1, CNOT9, COBLL1, COL17A1, COL27A1, COL4A1, COL4A2, COMT, COPG1, COPZ2, COTL1, CRIP1, CRKL, CTNNAL1, CTSZ, DAB2IP, DDX21, DDX39A, DEK, DENND2B, DHX36, DKC1, DNAJB11, DOCK5, DRAP1, DSC2, DSG3, DST, DTX3L, EBNA1BP2, ECT2, EFHD2, EFNB1, EHD2, EIF2A, ENO1, EPAS1, EPB41L4B, ERF, FARSB, FGFBP1, FHL2, FLNA, FMNL2, FNDC3B, FOSL1, FSCN1, FTH1, FXYD5, GADD45GIP1, GFM1, GMPS, GOLGA7B, GOLIM4, GOT2, GPSM2, GRINA, GSK3B, H1-1, H1-2, HACD2, HDGF, HELLS, HES1, HOMER3, HSP90AB1, HSPA8, HSPD1, HSPE1, HSPH1, IDH3A, IER3, IFI16, IFI30, IFITM3, IFNGR2, IGFBP2, IGFBP3, IGFBP6, ISG15, ITGA3, ITGA6, ITGAV, ITGB1, ITGB4, JAG2, KIF13A, KRT5, KRT75, LAMA3, LAMB3, LAMC2, LASP1, LIMA1, LMNB2, LRPPRC, LRRC8A, LSM4, LSP1, LYAR, MAEA, MAT2B, MBNL1, MCM2, MCM4, MCM5, MCM7, MCTP1, MDFI, MKI67, MSN, MT2A, MTIF2, MYH9, MYO1B, NABP2, NCBP2, NCS1, NDE1, NDUFAF8, NDUFB5, NEFM, NET1, NFKBIZ, NHERF1, NOP58, NRG1, NUCLEOLIN, NUP188, OCIAD2, ODC1, OPA1, P3H2, PARP14, PCDH7, PDCD10, PDHA1, PDLIM1, PDLIM4, PES1, PFDN2, PFN1, PHLDA1, PHLDB2, PITPNB, PITX1, PKM, PLAU, PLEC, PML, POLE3, POLR2H, PPP1R18, PRKDC, PRMT1, PRNP, PRSS23, PSMB10, PSMB8, PTGFRN, PTPN1, PTPRK, PXN, PYGL, RAP2B, RAPGEF1, RELL1, RHOC, RNF7, RUVBL1, S100A10, S100A2, S100A6, SCO2, SDC4, SEC61A1, SEC62, SELENOT, SEPTIN9, SERP1, SERPINB1, SESN3, SET, SFRP1, SLBP, SLC16A1, SLC1A5, SLC3A2, SLC6A8, SLC7A1, SLC7A5, SLC7A8, SMAD3, SMARCB1, SMC4, SNAI2, SNRNP40, SNRPC, SOD2, SOX15, SP100, SPATS2L, SPINK6, SQOR, SRM, SRPRB, STON2, SULF2, SUMO3, SYK, TAGLN2, TAP1, TAP2, TAX1BP3, TBL1XR1, TBX1, TFG, TFRC, TGFBR1, TGIF1, THOC7, TIMMDC1, TM4SF1, TMEM184B, TMEM33, TMSB10, TMSB4X, TNC, TNFRSF12A, TNFRSF21, TNS4, TOP2A, TP63, TRA2B, TRIP6, TXNDC17, TYMP, U2SURP, UMPS, VASP, VSNL1, WARS1, WNT10A, XRCC6, YBX1, YES1, YWHAQ, ZC3H12A, ZYX
Column: 41467_2025_65687_MOESM11_ESM.xlsx-FigureS13D-Unnamed_1

Genes (151): ABCC5, AHR, AKAP9, ALDH3A1, ALDH3A2, ANXA4, APCDD1, APEX1, APOE, AQP1, AQP3, ATN1, ATRX, BCL11A, BCL11B, C12orf57, CA12, CALD1, CCND1, CD99, CDH13, CDHR1, CLEC2B, COL16A1, COL18A1, COL1A1, COL1A2, COL3A1, COL5A1, COL6A1, COL6A2, COL6A3, COL7A1, COMP, CRIP1, CRTAP, CSRP1, CTDSP1, CUTA, CXCL14, DCN, DCT, DDR1, DGKA, DST, EEF2K, EID1, ERF, EXT1, FAT2, FBXW7, FGFR2, FGFR3, FOS, FTH1, FTL, G3BP2, GAS6, GATM, GLI3, GPNMB, H1-3, H1-4, H1-5, HIGD2A, HNRNPDL, IGFBP4, IGFBP7, IKBKB, KRT15, KRT5, KRT77, LAMA5, LDB1, LGALS1, LUC7L3, LY6E, MAF, MAGED2, MARCKS, MAT2A, MEGF6, MGST2, MLANA, MMP14, MMP2, MRC2, MT1X, MTA1, MTSS2, MXD4, MYC, NDUFB6, NFIC, NFIX, NISCH, NLRP1, NOP53, NOTCH1, NR3C1, NUCKS1, NUPR1, PDCD4, PHGDH, PIK3R2, PILRB, PLEKHG5, PMEL, PNISR, PNN, PNRC1, POU3F1, PRXL2A, PSAT1, PTGDS, PTMS, PTPRF, QARS1, RBM6, RERE, ROBO1, S100A4, SAT1, SELENOP, SF3B3, SFRP1, SFRP2, SLC25A6, SLC2A4RG, SLC38A2, SPARC, SPG7, STK25, STOM, SYNE2, THBD, THBS2, TKT, TNFRSF19, TNS4, TP53AIP1, TPPP3, TSPAN3, TUBB, TXNIP, TYRP1, VAV3, VIM, XRN2, ZFP36L1, ZFP36L2
Column: 41467_2025_65687_MOESM11_ESM.xlsx-FigureS13D-Unnamed_6

Genes (152): ABCC5, AHR, AKAP9, ALDH3A1, ALDH3A2, ANXA4, APCDD1, APEX1, APOE, AQP1, AQP3, ATN1, ATRX, BCL11A, BCL11B, C12orf57, CA12, CALD1, CCND1, CD99, CDH13, CDHR1, CLEC2B, COL16A1, COL18A1, COL1A1, COL1A2, COL3A1, COL5A1, COL6A1, COL6A2, COL6A3, COL7A1, COMP, CRIP1, CRTAP, CSRP1, CTDSP1, CUTA, CXCL14, DCN, DCT, DDR1, DGKA, DST, EEF2K, EID1, ERF, EXT1, FAT2, FBXW7, FGFR2, FGFR3, FOS, FTH1, FTL, G3BP2, GAS6, GATM, GLI3, GPNMB, H1-3, H1-4, H1-5, HIGD2A, HNRNPDL, IGFBP4, IGFBP7, IKBKB, KRT15, KRT5, KRT77, LAMA5, LDB1, LGALS1, LUC7L3, LY6E, MAF, MAGED2, MARCKS, MAT2A, MEGF6, MGST2, MLANA, MMP14, MMP2, MRC2, MT-ND5, MT1X, MTA1, MTSS2, MXD4, MYC, NDUFB6, NFIC, NFIX, NISCH, NLRP1, NOP53, NOTCH1, NR3C1, NUCKS1, NUPR1, PDCD4, PHGDH, PIK3R2, PILRB, PLEKHG5, PMEL, PNISR, PNN, PNRC1, POU3F1, PRRC2B, PRXL2A, PSAT1, PTGDS, PTMS, PTPRF, RBM6, RERE, ROBO1, S100A4, SAT1, SELENOP, SF3B3, SFRP1, SFRP2, SLC25A6, SLC2A4RG, SLC38A2, SPARC, SPG7, STK25, STOM, SYNE2, THBD, THBS2, TKT, TNFRSF19, TNS4, TP53AIP1, TPPP3, TSPAN3, TUBB, TXNIP, TYRP1, VAV3, VIM, XRN2, ZFP36L1, ZFP36L2
Column: 41467_2025_65687_MOESM11_ESM.xlsx-FigureS13D-Unnamed_7

Genes (18): CD36, COXFA4L2, CYP4F22, DSC1, FABP5, GGH, GP1BB, GPR15LG, GPX3, IVL, KRT2, KRT9, PADI1, RDH12, SCD, SPRR4, THEM5, TUBB2A
Column: 41467_2025_65687_MOESM11_ESM.xlsx-FigureS13D-Unnamed_12; 41467_2025_65687_MOESM11_ESM.xlsx-FigureS13D-Unnamed_13

Genes (202): AADACL2, ABCA12, ABHD17B, ABHD5, ACER1, ACP3, ACP7, ALOX12B, ALOXE3, AQP5, ARG1, ARHGAP29, ATP6V1C2, AVPI1, AZGP1, BLMH, BNIP3L, BPIFC, C5orf46, CASP14, CDA, CDC34, CDSN, CENPT, CHIC2, CITED2, CLDN4, CNFN, CNST, CPA4, CPE, CRCT1, CREG1, CSNK2A2, CST6, CTNNBIP1, CTSA, CTSH, CYSRT1, DCUN1D3, DIO2, DMKN, DUSP14, ECM1, EGLN3, EGR3, EIF4H, ELMOD1, ELOVL7, EPN3, EPS8L1, EREG, ERRFI1, ESYT3, FAM110A, FAM43A, FBXO45, FCHSD1, FLG, FLG2, GABARAPL2, GAS7, GBA1, GBA2, GDA, GDPD3, GFOD2, GGCT, GLRX, GSDMA, H2AJ, HAL, HBA2, HIP1R, HK2, HMOX1, HOPX, HPGD, HRNR, HSPB8, IDE, IFRD1, IL36G, IL36RN, ITPRID2, JMY, KCTD11, KIFC3, KLK10, KLK5, KLK6, KLK7, KLK8, KLK9, KPLCE, KPRP, KRT23, KRT78, KRT80, LCE1A, LCE1B, LCE1C, LCE2A, LCE2B, LCE2C, LCE2D, LCE3D, LCE3E, LCE6A, LGALSL, LORICRIN, LY6G6C, LYPD5, MAB21L4, MAP1LC3A, MAP2K3, MARCHF3, MPZL3, MXD1, MYO6, NCCRP1, NEU2, NLRP10, OTUB2, PCDH1, PELI1, PFKFB2, PFKFB3, PIM1, PLA2G4D, PLBD1, PLCD3, PLCXD1, POF1B, PPARD, PPIF, PPL, PRDM1, PRR9, PRSS8, PSAPL1, PSORS1C2, PTGER3, PYDC1, QSOX1, RAB11FIP1, RAB27B, RAB5A, RHCG, RNASE7, RNF227, RNF39, RORA, SBSN, SDCBP2, SERPINA12, SERPINB12, SERPINB13, SERPINB2, SERPINB3, SERPINB7, SERPINB8, SLC15A1, SLC31A2, SLC37A2, SLC5A1, SLURP1, SLURP2, SMAP2, SMOX, SMPD3, SPINK5, SPINK7, SPIRE1, SPNS2, SPRR2A, SPRR2B, SPRR2D, SPRR2E, SPRR2G, SPRR5, SULT2B1, TAOK1, TGM3, TMEM40, TMEM45B, TMEM86A, TMPRSS13, TOB1, TPRG1, TRPV3, TSC22D2, UBL3, UGCG, VSIG10L, WDR26, WFDC12, WFDC5, WIPI2, XKRX, YOD1, ZRANB1
Column: 41467_2025_65687_MOESM11_ESM.xlsx-FigureS13D-Unnamed_18

Paper: PMC12660313 (part 3 of 4)
